Paper: PMC2231346
Gene lists read by software from the paper's tables and supplementary files (Rummagene). Names were converted to human gene symbols, whatever the organism studied; row order is not kept.

Column: 1477-5956-5-19-S1.xls-Sheet2-GEN
Caption: fraction was further purified with an iodixanol gradient in a density gradient centrifugation (Fig. **1**)  Additional file 1Identification of proteins from mouse peroxisomal enriched fractions. Proteins were identified by MALDI-TOF-MS  Click here for file
Genes (7): ACOX1 AGXT CAT EHHADH HMGCL HMGCS2 PHYH
